Source: Rummagene, which extracts columns of genes from supplementary tables. Genes are given as human symbols even where the study used another organism, and not in the table's order.

Genes (10): CHD4 CHD3 BAZ1A LIG4 HMGB1 MTA1 XRCC5 BRCA1 RAD51 BRCA2
Column: 41419_2018_466_MOESM8_ESM.docx-6-Gene
Caption: increased when HMGB1 was upregulated while significantly decreased when HMGB1 was downregulated (Supplementary Table **S2**)  Supplementary table(DOCX 20 kb)

Paper: PMC5864958
